Paper: PMC13749371
Gene lists read by software from the paper's tables and supplementary files (Rummagene). Names were converted to human gene symbols, whatever the organism studied; row order is not kept.

Column: OBR-27-e70159-s001.pdf-6-S29
Genes (14): RPS23 RPS27 RPS24 RPS16 RPS18 RPS20 RPS28 RPS13 RPS26 RPS15 RPS25 RPS17 RPS21 RPS19
